Paper: PMC10104878 (part 33 of 99)
Source: Rummagene, which extracts columns of genes from supplementary tables. Genes are given as human symbols even where the study used another organism, and not in the table's order.

Column: 41419_2023_5788_MOESM3_ESM.txt--Unnamed_136
Caption: on five independent GBM expression datasets for all the human TFs [33] (Supplementary Table **S2**)  Supplementary Table S2
Genes (801): NDUFA8 ERCC1 PNPLA8 TCP1 TMEM130 NR2E3 COX20 CPSF6 UBR4 ANKLE1 PPP5C PPIL2 MMUT ZNF3 SNTB1 SSX2 ZNF318 MEP1B IRF4 DMRTA2 TENT5A RBM43 PLS1 ASTN2 RIC3 POU3F1 NBL1 CARM1 P2RY11 TMEM184A DNAH9 TCEAL2 LUZP2 CIMIP4 DENND4C TBX10 INTS7 CDH2 ZBTB8A CYP2B6 NAMPT IFT172 RASSF7 AMBP TGIF1 SNX7 UTP6 ARC CDC25C TARDBP SPINT1 NIBAN1 RBBP5 CDO1 GIN1 WDR62 FUT7 KTN1 SLC15A3 HDAC5 KLC2 SMIM43 CPQ SPIB ZNF625 EPB41L3 JRK DUSP26 FSCN3 CC2D2A CREB5 LEFTY1 HNRNPUL2 TIPIN CPOX SLC6A2 ABCD1 THEM6 NUDT3 ATP4A PPP4R3B CIZ1 NAGS WDTC1 RUNDC3A RASA1 HDAC7 NBEAL2 ADAM7 HLA-DOA GPX7 CCR3 RFTN2 PLCB1 MNAT1 FGFR4 IRAK1BP1 MYH10 SYNGR4 KCNA10 OVOL2 SF3A1 GPHB5 ACADM SLF2 PRTG POLM SOX8 ACTL6B ZNF529 PBX2 ZFP2 C14orf180 ZNF221 CPA4 CA5B GP1BB ZNF112 REG3A MYOG UTS2R PTGR3 GPRC5D CLEC4M NFXL1 SETD1A PCM1 UBXN7 POMGNT2 JCHAIN RTTN SMOX RGS10 NYX BZW1 FLVCR2 RECQL5 SPATA3 EIF1B BMP15 RAB27A ZNF546 TMED2 GABRQ SCARB1 SYF2 CACHD1 ACTR8 CEACAM19 GCM1 MEPE DDR1 AGPAT1 PATZ1 ALPL FABP1 ZCCHC8 TFAP2C MXD4 PRRX2 STK11 SNX4 ITPRID2 AMER3 E2F6 ZNF639 SOX2 CT55 MEF2D ELF2 EIF5A2 PIF1 CACTIN MYT1 CBLN2 ATP2A2 ADD1 YEATS2 SYNPO2L YY1 INTS2 TRIM10 CYP3A4 COL1A2 SH3BP5L HS2ST1 PIP4P1 ZNF200 SUCO IMPDH2 TOP1 CDX2 ZNF397 SCAMP5 HFE C9orf85 AQP7 ABCA1 RPA3 PRPF40A ZFPM1 FGF6 FBXO42 SOX21 NAPA SOD3 AVPR1B GIMAP1 IGHMBP2 CEACAM7 DELE1 H2BC12 SMIM7 PCDHGA3 ADNP FYB1 SFSWAP S100PBP ZNF76 RNF138 MEIS1 BMP10 ZC3H7B MC2R SEC61A1 GDI2 USP42 NGDN SAMD9L OR5F1 GRIK1 ARHGAP33 KLF7 MBD3 AHCYL1 SLC30A4 MMP15 GTPBP3 FOXH1 ENAH RPS20 IFT22 DDX5 EDC3 KCNB1 PHF3 NHLH1 INTS3 UQCC1 SDCCAG8 KLHDC7A ALDH5A1 CLHC1 PUS3 KDELR1 FRAS1 IL3 CD40 FRMD3 GTF2F1 CSE1L SLC22A11 CNOT11 VANGL2 LRCH2 YTHDC1 NAB2 ZNF20 ZNF704 CCND2 DNAJB11 CNRIP1 ZNF10 PSG9 TSLP ELP3 OGFR MEIOB SLC45A2 ANXA13 KIF1A NOP14 CAMK1G SETX FBXL16 WDR81 HTR3A MYB ALYREF ESRP1 ALKBH2 BCL2A1 ZNF75A PROCR LRRC3 PI4KA KRT1 AFM CDHR2 OMP PKLR PXYLP1 TRIM3 ZNF232 TDRD7 CNOT10 ZNF675 NLGN2 SRSF3 SPMAP2 LY9 RFNG TMEM67 DHRS2 SYCN ADGRA3 FAM234B CALR SON EVI5L SMARCAD1 ORC1 TBX4 ARSK ZNF784 MRPL41 FAM163A CBX4 FASN FSIP1 ACOT11 KDM5B ARHGEF19 SACK1E HMOX1 CREG2 PXMP2 DCC ZNF787 NR2F6 ZDHHC23 SLITRK1 BRIP1 USP20 PRAMEF12 SNF8 SGSM2 ADGRG3 HAUS8 TRIM13 WDR17 BTBD9 FCER2 DLL1 TBK1 ACTL7A SPCS3 SOCS1 DNAJC3 NONO SCIN FCHSD2 ZNF571 CDK5R1 CTBP2 HADH KPNA3 C8A ARRDC4 C19orf18 CLEC1A GRIN2D EEF1AKMT3 KLHL27 RSBN1 CSNK1G1 PPM1D GIMAP8 PRKCB PAN2 SLC22A8 VPS37A CLCN7 ELAVL3 CUL4A PFAS USP9X POP5 GRIN1 CHRAC1 CREBZF RING1 RAB6A FXYD1 FASTKD3 GANAB SMARCD2 CRYBB3 COPS7B OPALIN AKAP17A EIF4E2 NRG2 RALGPS2 CCNT1 ZNF148 NR0B1 IVNS1ABP CENPU ANK1 MMP19 LHX5 OTP GP1BA IFIT5 BBS2 TRAPPC13 INPP4A CCDC50 RLF ZNF684 RPAIN ANO9 ZNF230 CCR9 CNGA4 CENPF CYP26A1 G3BP1 NOCT TSPAN14 UCKL1 RNASE4 GPS2 EVA1A PAPOLA HSPA4 LGALS14 MEGF8 CDK8 DUSP6 DCLRE1A MAPT ZNF256 ARSL ADO SUDS3 CYP11B2 ATP6V1A MED13 ZBTB35 TLX1 HHLA1 SPAG9 CDK5RAP1 NKRF TXLNA TRIM24 DHX36 ZMIZ1 GAB1 LIMCH1 HSD17B2 ZNF432 HDAC4 CTSG CXCR5 SLC25A29 EDRF1 ANXA1 CHSY1 F2RL2 TERF2 TXN2 APH1A HSBP1 ELMO3 MYH4 ATAD5 FBLIM1 CFAP410 PECAM1 ZNF764 CCNJL C5AR1 CDSN AP1M2 NOL10 ZNF528 CHRNB2 ZSCAN26 ZNF184 DAZL CDK9 ZNF140 SLC11A2 JUNB SOX10 TMOD3 HOXB6 ALPK1 FSHR ACTL8 DNM1 TFAP4 PLPP3 VGLL4 SLC22A7 POF1B PUS7L TGM6 TRAM1 CABP2 CHIA ZFHX4 PREX1 ZNF462 ANAPC2 SPAG5 PLIN5 GBP5 U2SURP GGTLC2 TBKBP1 BMI1 SMC4 KCNH8 NUCLEOLIN ABCB8 LRRC37A3 CLIC4 TYR SDAD1 C3orf70 SIN3A MC4R MT1E GBP2 ZNF281 AVPR1A CRYBB1 ZNF383 SH3KBP1 PLSCR2 CCDC146 TCERG1 TXLNG ZNF296 E2F5 GAN PPM1G PIGR TNRC6B PTBP1 CCDC85B RAB39B SLC25A36 EML3 ZNF45 ASB14 GPR34 PLSCR1 CTDP1 KCNG3 SLC5A1 ZBTB7A SENP6 ADAM29 WFDC12 RBP2 SPPL2C NFE2L3 LAD1 GNAT3 VSIG2 TRAK2 SLC1A1 VASN GUCA2A GRAMD1A TUB FIBCD1 ASB8 FRY MTO1 PCBP2 KLHL25 TEX13A SLC43A3 PPP1R12A TANK KIF18A MBP ING4 ACAN MAP4K1 ELAVL1 SIDT1 CHRNA6 ASB2 SFRP4 CBLC SACK1C CTH GATAD1 USP4 DIAPH1 BPGM CRABP2 SRRM2 CCT8L2 RAD9A TRAK1 SNAPC2 CHD7 SNAPC1 HIF3A ZSWIM3 NOTCH2 OR51G1 PNISR EPPIN ESRRG CRTC1 CYB5A RPF2 FCER1G INS EPHA5 POLR1B ZMAT4 UBE2E1 ZNF608 TCF3 DNAAF8 DAD1 ALX4 CTRC SORL1 AOAH EEF1A1 SEC22A LETM2 BRWD3 ESR1 RHOV RPAP2 CRABP1 ZNF7 SHD MLC1 DNA2 ARMC10 ZNF16 S100A6 IFFO1 TULP4 TMEM174 ADARB2 PHLPP2 GRWD1 SEMA6A GNA12 FGFR3 G0S2 DNASE1 NKX2-3 KCTD20 GNRH2 SLC5A2 GZMM PFKFB4 DMRT1 LTB CDC42EP1 CPN2 TMEM139 PGC SLC6A6 EVPL SCG5 NLRP3 AGO2 POC5 MAGEC3 LSR MRPL42 GSN OPTN SSTR3 ZNF28 ARNT2 REM1 ZCCHC10 ZNF558 POLDIP2 MCOLN2 HEYL HLTF PTPA TP63 H4C13 CYP3A7 KRT23 CDKN2B UST LAMP3 RASGRP4 RAB32 EIF3L EFCAB7 ABLIM2 ASB1 INF2 SLC44A2 XRN2 ZFYVE27 NKAIN4 PHKB SLC17A9 FBXO11 KHDRBS2 ZNF419 CMTM6 FOXJ2 INPP5B FARP1 TRAP1 APEH KLF12 CTSB IVL CIMAP1A KCNJ15 PRDM11 FHOD1 CMTR1 IFT140 FUT6 MARK2 DNAJC8 PSG11 ARHGAP26 MDFI ELF1 SPDL1 ZMYND11 SLC7A9 STK36 ZNF771 STH AIRIM ANAPC10 SDC1 RHEX PDE4C ZC3H11D MAFG TNN ADIPOQ ARMCX1 ZNF205 SIX1 JMJD1C SLC9A5 PALLD TFAM BSN NDRG4 HOXA10 INTS14 PCDHB9 KIT PON1 HIP1 CEP104 DSCAML1 FKBP14 NPPA NGF APOBEC3G CGGBP1 NUPR1 DOP1B TMEM54 P2RX3 COPG1 ZDHHC19 PLA1A ZNF14 MCM6 UPK1A CAND1 LAPTM5 PLEKHF2 EIF4A1 GPR25 CDH15 BACH2 B4GALNT3 HRH3

Column: 41419_2023_5788_MOESM3_ESM.txt--Unnamed_137
Caption: on five independent GBM expression datasets for all the human TFs [33] (Supplementary Table **S2**)  Supplementary Table S2
Genes (806): FNBP1 METTL13 SLC6A8 PADI2 IKBKE GDAP1L1 HERC5 TNPO2 MRPL2 TSSC4 TRIM26 EP300 ADGRA1 PTCH2 SIRT6 SNN ZNF197 ZNF34 TMEM187 TAFA4 DYNLL2 POLR2B FCER2 FPGT NCOR2 H1-4 EIF2AK3 KLRG1 SLC8A1 L3MBTL1 PTK7 UBOX5 TGFBR3 RHBDD3 PDS5A ETS2 CKM TTN ENKUR IMPG2 GAS2L3 ZFP3 SPRR1A PPP1R18 P4HA1 TRMT5 PHETA1 SGO1 CD1C OTUD6B LRRC8A XRCC2 ADNP2 DSC3 COMMD8 ADORA2A CELF3 NOB1 COX6C ENAH ZBTB1 ZNF510 MC1R NET1 MSTN BMP10 SETD3 OR14J1 ZNF607 SEMA4B NACC1 CRTAC1 MAFG N4BP2L2 LRRC36 MYLK2 GAS1 DPF1 TMEM35A APC2 ERI2 USP35 TADA1 HNRNPAB ELAVL4 ADRA1B CUL7 UBXN10 FGFBP1 SERP2 SSR2 DDX47 ATP6V0A4 PCDHB13 TTLL9 BRINP2 RGL2 ZNF713 SMAD2 ZNF134 FTO RUFY3 KLF1 PPP4R3B AASS ITGA2B TRIM23 TULP4 PDE7B CAMK2A SDE2 GPATCH1 VEZF1 TNPO1 LIN54 BARHL1 PPRC1 TRUB1 NABP1 F2R TMEM92 NDUFS2 CYP4F12 DDX6 AKT1 ZFP42 TOR1AIP1 RPL28 MAB21L4 GALR3 HHLA1 NFKBID HSD3B2 OR51I2 INSRR ORC2 SPAST RNF32 HYAL1 MIER2 DNAJB1 RINT1 ZSCAN16 HDGFL3 CSNK1E SWAP70 ABL1 G6PC2 PPP1R21 RNF34 TRO B3GNT3 SUN2 PNPLA2 CDK5R2 ZNF532 ZNF766 ZNF136 RNF24 ADM2 SLC9A5 TAX1BP1 TELO2 SS18 DDIT4L FBXL18 SERPING1 CARMIL2 ABCC10 NKTR MAP3K3 TGM3 PON2 PAFAH1B1 DIABLO SH3YL1 ZNRF1 KCNK7 TNK1 MTA2 SGMS2 RAB40A GALE RPS2 ZDHHC8 HPS5 CENPH FXYD2 WDR89 BAIAP2L2 XPO7 CDC42EP1 SH3GL1 PPP3CB USP5 ABCD1 ZNF676 FOLR2 ZNF577 ACVR2A HECTD1 ORMDL3 PIGF DLK1 ZNF23 COL6A6 TAF1 ZNF146 FSCN3 SEC61G TSPYL1 MEPE KMT2C TMEM125 MYH9 SPIB PGBD1 PRSS33 DNAH3 FAP ZFYVE26 TAT CSF2 EFNB1 TAF9 CBLL2 FKBP6 AVPR1B PMS1 HAMP TRIM31 PGLYRP4 CACNA1I KLHL32 KIAA1586 ZNF43 BTG3 PDE5A ZNF462 NR2C2 MUC2 PPIF ZNF786 CBX1 XCR1 UST SLN ANXA2 GRM3 MRPL57 COXFA4L3 CGGBP1 MOB3A ZCCHC24 CCDC116 KDM2B CNP ACTR6 TTC31 GRIN2D NOTUM HRH3 SLC6A15 ELF4 DNM1 ASF1A SAFB OCA2 DLG2 GPR150 FERMT2 CHIT1 NMUR1 PRDM11 CEACAM3 YEATS2 FAM234B M1AP H4C2 GJB6 ZSCAN31 PCBP2 TEX10 GMFG SPX NPDC1 CTRL FOXI1 TAS2R7 DYNC1I1 RAB1B BIRC3 H2AP COQ10B MYOF PNN EIF4G3 ATP6V0C GNMT CRTC1 CHML RHAG NCR3 PATZ1 ZNF175 PGBD3 TRPC4AP BCL2L11 CIC CXCL6 GADD45G DYNC1LI2 RBM15 CSF1 HAUS2 SULT1A2 MT1F CSF3 DENND4B TEPSIN ANPEP FRA10AC1 MUC4 ID4 PRPF6 TOX3 NEUROG1 UPF3B LDB3 RPS24 SEC24B KDM6B UBQLNL SMTNL1 THADA AP3M1 LILRB2 DUOXA2 HDHD2 TRIM15 DDX11 CLDN17 CLPS GRM5 ELOC NKRF SAP30BP PIK3R1 CYP4F2 HCK RHOT2 LGALS4 MMACHC RCOR3 POLR3B SLC5A2 SLC6A13 NCAPG TNFRSF8 CCDC85A TMEM161A OPCML CYFIP2 ST18 ZBTB14 LTB4R2 KHSRP NR2E3 ZDHHC24 ADHFE1 IGHMBP2 MCM4 LAD1 DYNC2I1 COL6A1 EML5 HHIPL2 LIPE ZNF100 ZNF626 CDC14B CPAP ARR3 RACK1 KRT40 QTRT2 TPPP PDPN ZNF85 G6PD C8orf74 APOBEC2 USP7 EIF5B AGAP2 TSPEAR FUT9 CLVS2 SLC16A1 SRF NCAPH2 TMPRSS2 GADD45A ARV1 PRIM2 POLD4 ARL5B UGGT1 SUFU DEFB121 FAM114A2 ZNF787 SHROOM4 ZNF573 ERC1 NSUN6 ZNF14 POP4 TNFRSF10A HLCS NR3C2 SERPINB13 RPRD1A LRTM1 SGO2 PHRF1 TCF4 ALCAM ALDH3B2 DDX17 PPP1R14D USP12 PASK ACY3 SPMIP8 NR5A2 TMEM8B YAP1 CARD16 RNF41 IL5 MEX3A GABRR2 WNT6 NSUN3 P2RX1 AIRIM GSK3A NOAZFP GDF15 ARIH1 RRP9 RPRM STRN TOM1L1 ZNF711 CITED4 CLDN18 POLE2 C8B GABBR1 VIL1 BCL2L10 RFTN2 NDUFAF1 CHRNB2 VIRMA SMG1 NOP14 SIRT1 PLA2G12A ZNF439 PTPRJ SLC27A3 PAAF1 ZNF678 CARD14 EPB41L2 SLC36A4 P2RX2 GIN1 PDLIM7 FBXL15 BEX1 USP27X OOSP2 SHFL SETD6 YJU2 FOXQ1 CACFD1 MED17 KDM5B HMX1 EDC3 LRRC15 RNF126 FLII INSL6 PGM5 IRF2BP1 FAM186A WSCD1 ARHGEF1 UBA7 MMP11 RAB11FIP2 FKBP14 EEF1A1 TAF15 CRHR2 GPR84 PLK4 AIMP1 PHF8 SETBP1 WRN WDR54 GATA2 OR10C1 PRRT2 PSPN CACHD1 SHISA4 DPYSL3 CRTAP ANKRD12 SRPX2 CPD CD2 PNPLA6 CDK3 CRBN PTPRS UGDH METTL22 CCDC134 RNF138 RBMX2 SLC34A1 USP1 LRRC43 ERVW-1 UBXN7 ZNF221 LRRN4 SBK1 NKX2-8 FAM241B DOT1L BIRC5 TIMP1 CREB1 APOM PSD CHRND U2AF1L4 GNB2 LIG4 BAHD1 ZNF75D CFAP126 INTS15 AGO2 ZNF404 VANGL2 SLC25A18 HMBS IER2 MAST3 SCN3A GLMP NRF1 SEMA7A LRIG2 GUSB ARHGAP30 ALDH18A1 AQP1 KIF21B KLK11 CEP250 IFNG WSB1 SNX2 PRRG4 TSC2 ANGPT4 NPRL3 PLOD1 CRCT1 NUF2 ZNF160 SPDL1 HDAC7 RIPPLY2 ARF6 IL2RA MARCKSL1 SLC41A1 RAD51AP1 SULT1B1 CNOT6 RPN2 TMEM26 PPIE DAPK3 PARP9 LRRC23 TDRKH OSBPL3 TRIM33 MAGED1 GNRH2 MRPS28 DNAI4 ADIPOQ AGER SMPD3 KCNN2 USP49 DKK1 ANO8 NMI PDE1A CDK6 EPN3 ELAVL3 NDUFB9 MLN KLF12 AGO3 NR1H4 CRYBB2 CTSE DND1 VPS35L GTF2I CLDN3 COMTD1 GALNT4 LENG8 PSTPIP2 APIP TMEM259 YIPF2 ZNF26 ZNF470 GAK SRSF12 NIPSNAP3A CLDN1 NCALD NTRK1 CABP4 RNFT2 ZBTB39 TFB2M TEKTL1 PLAC1 SUMO1 STXBP2 HSF1 DAB2 H2BC3 DAPP1 HOXB1 VN1R1 WAC ADAM12 ACTL7A LRFN4 NPC2 TRIM3 H3C3 NGF ADD3 CHST7 KLK1 VPS26B FZR1 CISH S100A2 CSNK2A1 RSPRY1 CRYAB ZNF451 TYMS RMND5A DCAF5 ESRP1 ZSWIM3 GCDH SMYD1 CRX OR6N1 MLXIPL PRPF38A BTG2 SRSF7 GABRE REC8 MYH11 FLOT2 ANTXR1 HOXA6 RNASET2 MAP3K1 CHST6 ZNF483 FGB SIN3A ORC1 ZNF513 ARAP3 REPS2 APOL1 RGS22 HSPA4 HCLS1 APBB2 THOC2 ULK4 DOHH C22orf31 CEACAM1 REN MAP3K2 ZNF25 GRB14 PHLPP1 CARD10 ANP32E IDH3G CERK MTA1 ETAA1 ELP1 ZNF426 H2BW2 RASL11A TCL1A YES1 TAF5 PRM1 ETV3 MB21D2 TRIM46 NPBWR2 PIK3AP1 RPS6KA1 ZNF133 RSBN1 AP1M2 CDH8 PITX3 IRAK1BP1 STARD5 FOXN1 TMEM160 SOAT1 BFAR PTPRF UBR2 IL32 NEFM ZNF335 FGF10 ZNF444 ZNF606 MICAL1 COX11 TAS2R1 CTCF ZNF675 CALML5 C6orf89 HOXB5 GNG5 MSANTD4 KLF2 LRRC3 LHFPL2 TMC5 CLDN20 PPP4R1 PPARGC1B SNX15 IKZF2 PRM2 COPS7B MPP3 ACP4 ATP1A3 LBX1 PGP COL19A1 MGAT2 BUB1 AFF3 TEX2 WASF3 PAX1 WFIKKN2 SP140L CCDC142

Column: 41419_2023_5788_MOESM3_ESM.txt--Unnamed_138
Caption: on five independent GBM expression datasets for all the human TFs [33] (Supplementary Table **S2**)  Supplementary Table S2
Genes (809): FIGN PDLIM5 TRIM31 SLC6A3 MBOAT2 NR2E3 KLHL23 SERPINC1 RAB32 SOWAHA DDX6 SPMAP2 APH1A PNMA8A DDIT4L ZNF839 FANCC ABCC6 PIGB NSD2 POU3F4 NELFB SPAG5 ZNF467 ACADL ELAVL3 TTLL10 GPX3 GALNT14 KRAS POLR2I ADRB3 HBZ PAPSS1 MOS TATDN2 RASL10B EEF1A2 CDK3 EEF1A1 PKM ARL6 DENND1B ZFHX4 FAM110A TIPARP SRPX2 CEP290 ALDH1B1 SGTB XKR6 CUTC NEXN UBN1 ZNF177 NEK2 LEFTY1 CHRNA4 TAF2 CCDC13 GBA2 SLIRP MGST1 SCGB2A2 DBR1 PIAS4 FUT2 RNASEH2A TNKS PRAMEF8 COXFA4L3 PCDHA10 DDIAS MGAT4B ZNF324 AIRIM DNTT RFX4 CLDN17 GIMAP2 SYT14 CDCA7 FGF18 DOCK8 C6orf47 DCP1B TGIF2 CMTM1 ZNF638 CCDC9 HPSE GOLGA4 NODAL MDC1 TMEM161B SIX5 GFRA3 ZNF326 SAMD11 SRF DOCK2 DDX25 NPC2 PAPOLA NIPBL TARS3 ZBTB33 FBXL20 CLBA1 ANKLE1 SUDS3 PRR3 EFNB2 HECW2 ZSCAN21 CLIC4 USP51 KLF13 WT1 MUC5B NUP85 RAD1 KMT2C DPP7 RAD54B MELTF OVOL2 GON4L SPECC1L CIB1 HBEGF MBD5 UBXN1 UPF3A ZCCHC8 SPP2 SYT8 FAM184B HDAC6 TSKS HACD3 PIK3CB ANAPC10 HNRNPA0 AIFM3 RALGPS1 ZNF667 SIGLEC9 OR7D4 C2 MIA TMED5 ZCCHC18 ANKRD28 P2RX6 MRM3 LEAP2 HOXB8 DRD1 WDR82 BEST4 STXBP1 CTPS2 CLCN4 P2RY11 AMBP ADAMTS15 ARHGAP45 CYP17A1 MYB LRTM1 NECTIN1 TAF1 GORASP1 SRSF1 ODC1 IQCF1 GAREM2 TCERG1 CPA2 LRRFIP1 DCN INTS1 FAM209B PLIN3 GRK5 RPUSD4 EIF2AK2 LDHD NPHP3 BRWD1 CDCA3 RTL6 PHF20L1 PTX3 FOXJ2 CENPF WDR36 ZC4H2 OR10C1 INTS11 DAO SKAP2 POU2F1 NDUFAF7 NKD1 PTBP2 HRH3 CTRL UMOD RBM25 RNF185 ENTREP3 PIN1 PRB3 TULP4 LRRC17 PRRT1 NCAPH GFI1B SEC63 MUC5AC MUC3B NCDN CHRND BRMS1 IKBKE TRIML2 ASCL1 NUCKS1 SPSB3 GTF3C1 TWSG1 SOX15 ECEL1 NPM3 HOXA11 SERPING1 PALLD MTFP1 RNF39 TNRC6A BLK SLC16A10 ZNF285 BMP8A EZH2 DLX4 CRYGA SCN9A NEK4 ARHGEF39 ABCA2 TACC1 TMEM68 DRD2 CPSF1 ESR1 SULT1E1 CBLN1 ZBTB43 NLE1 RNF5 TTC22 CXCR3 TRPC1 NCBP2 KIAA1586 SNRNP27 TPRA1 MOGAT3 PNCK CSNK1A1 SATB1 CCDC121 FBLN1 ZNF30 RHBG SWI5 CPEB4 GAMT CENPK CAND1 COMP SLC1A1 ARHGAP1 REXO4 ZNF22 PRL NAB1 FFAR1 POU6F1 ZNF136 TBCE GAST KIF9 MYH15 ASB15 RUNX2 POLR3A DDX55 CDX4 DNTTIP2 FOXP3 FAM193A GFRA1 ZBTB46 NT5DC1 TRIM10 NSUN7 FAAP20 TNFAIP3 GUCA1B TNFRSF9 UPK1A ABCA8 TUBB8 RGR FNDC8 HAUS2 PCP2 FAM234A MLXIP SYNE4 PPIF GLA UBTF SCP2 TSHZ1 ZDHHC8 DYDC1 MRM2 ALKBH2 GRM8 TNPO2 CIMAP2 CYP46A1 CCN6 PIK3R5 RARG UGCG EBF4 SHC2 DCAKD CREB5 CCDC38 MARK2 IGFBP4 EPC2 FNDC3B GABRQ TRIM37 GRIK3 ZNF585A HTR1F ARL5B SFPQ MED29 TJP3 QSOX2 LYLDT1 PHLDB1 GLRB CA6 NEFH XRN1 PITPNB DRC3 ZNF85 GPR153 ZMYND11 DDX3X KMT2A ZSCAN10 OLIG2 CPN2 PTPN23 GSTM5 EP400 C6orf118 CELSR1 HYDIN SLC7A2 UBR3 GABRR1 SGF29 SIRT1 NR2C1 GCM1 AUNIP CKMT2 ZBTB17 CEACAM8 GTF2I ARHGAP5 ZNF180 UCP1 RFX2 CFAP184 IL17RC CCNK RIPK1 TTC3 FFAR2 XPO6 IL17A JUND CEP112 CYP1A2 MTMR8 GZMM GPX8 CCDC89 TEX10 GATA1 SDAD1 FRY MTF1 LY6G6D TM2D1 ZNF641 TTLL12 COL10A1 LSM5 MDK FOXD3 DUSP26 HSPA9 MME CLK3 NR5A1 CSDE1 PAXBP1 TF IFI44L CYP11B1 TMEM198 ZNF365 ZFP37 PPP1CC TTC7B HOXA6 AGTR2 SMTN ZNF682 CDK9 HMGB1 PTGER1 ITGB2 CARD14 NUP188 ACSL5 TBX21 USP33 KCTD16 AIMP2 LDAF1 SNAP25 METTL8 CCNJ PEG10 ETV2 HEPACAM AQP2 USP53 COPS9 KIF11 DISP3 MARVELD1 HECTD2 EIF2S3 FZR1 USP37 OCRL MT1G S100A4 SSTR2 ADAMTS7 CREB3L1 PRDM11 TRIM24 HAUS3 COPE CAVIN1 DNAJC16 ZNF133 ZNF391 OTUD1 CTCF PDCD1 KLHL9 TMEM97 FOXN3 BTN2A1 TNFRSF13B CCR1 SYMPK UGT2B11 COPZ1 SLC27A5 CUL3 PRR13 CCNP HYAL4 LAMTOR2 PRPF6 PRCC NKX2-8 ZSCAN16 BMI1 ARID4A NPPC TOR1AIP1 LRP5 PKLR EHMT2 PYCR3 SPTBN4 GBP2 CAPNS1 ZBED3 ITFG1 PI4KB PACC1 SERPINA4 KLK10 CEACAM19 FAM78A NOL4 ZNF662 CAMK2G SRPRB EXOC8 RASGRP1 HPX GPA33 EHD4 TNPO1 MACROH2A2 GNRH2 MAML1 KCNH4 ZNF664 RPS6KA3 PRDM5 CSF1R UPF3B HSPA5 ZNF292 SUV39H1 NEU2 PRLH KCNN4 SPAST STX17 TGM2 MRPL13 POU4F2 OPRD1 ARMC8 QTRT1 RANBP6 UBE2H EI24 THG1L MFSD12 ARK2C ZCCHC24 DDOST AMMECR1L ZNF627 CDCA2 CSN3 IL15 CHRNB1 MAPK14 HDAC10 ADGRE2 ATXN2L ZNF540 SUSD6 ARID5A LIN7C ABCB8 CBR4 NNMT ABCB4 SCEL MPV17L LRRC37B TCEA1 TRIM50 TMEM135 CRCP ZNF678 FBXL6 DIAPH1 C21orf58 SIX2 PML SHLD1 GBP5 AQP6 H4C4 SVIL CSNK1D PCDH9 VGLL1 PHACTR4 RHOT1 METAP2 PAFAH1B1 NFATC1 TGM3 CPEB3 SLC2A11 MAP2K3 BUD13 OR51T1 ANGPTL2 SENP3 USP11 ZKSCAN1 TTC31 CLDN7 ANGPTL7 NKAIN2 TFR2 ASB14 SIAH1 ZBTB11 BRWD3 ZCWPW1 TNXB CEACAM3 MPP3 KLF7 ACTR2 MTG2 ZSWIM3 GPALPP1 TESK1 ILF3 CCT8L2 EQTN ZNF711 RNF151 INTS9 SRRT PAICS CCDC86 TMPRSS6 LBP CDKL5 GATAD1 YEATS2 SIPA1L1 FRS2 PTGFR GP9 SCN3A SOS2 MOXD1 BTBD3 FUCA2 VEZF1 WNT11 UPF2 CFAP74 EPS15 COX6B1 MRFAP1L1 ZNF440 IL13 DOCK11 TAF1L RUNX1 SNAPC2 TSPYL4 CHD4 RIBC1 P2RX1 C14orf119 PARD3B OGA GYPA THAP1 LRIG1 THOC6 PTGR3 CSF1 CEBPE NSUN6 DOP1B CLASRP LY9 CCL20 INTS7 KLRG1 CSRP3 DVL3 SLC6A4 C1orf54 APAF1 DDX24 CHD8 CORO1B GYS1 TRPV1 CASP14 KPNA4 NLRP3 ADRA2B CNTRL PAK3 FAM117B KAT7 ZNF521 ZFC3H1 SMNDC1 CCL19 TCF15 PAGR1 CHAD CUEDC1 RXRB CAPN9 FGF5 ARHGAP30 EVX1 CSH1 CD40LG APOL5 ZNF431 TDRD10 CSE1L PCGF1 MAX CEACAM4 SLC5A4 SLC35E4 UCKL1 HES5 IQSEC2 INSL3 CD93 MECP2 CRYBA2 CCDC68 NPAP1 EXOSC1 RNF220 PLOD2 EPHB6 TAF1C ZBTB7A PLXNA4 MAP3K10 BNIPL PCYT1B TFAM TCF21 INPP4A LTB4R TRAT1 CRY2 UAP1 SSUH2 PPP1R17 ZSCAN9 ZNF681 SP3 KLK13 SGSM2 TAF1A USP42 MICU1 RARA NPB TIGD1 GUSB ULBP1 PON1 ZFP2 CFTR PIK3C2A TMEM121B RRAGB ZBTB2 ANKRD13B VPS33A CD33 PMFBP1 GYPE ZNF23 GOPC HMGCS2 KPNA6 PGM5 ACTR1B POLK ZNF430 PIGT RLN3 SLC25A47 CEP68 XRCC1 INO80B DOK6

Column: 41419_2023_5788_MOESM3_ESM.txt--Unnamed_139
Caption: on five independent GBM expression datasets for all the human TFs [33] (Supplementary Table **S2**)  Supplementary Table S2
Genes (790): MED24 TMEM106A SUPV3L1 TFIP11 RAB11FIP3 GTF2IRD1 TSPAN6 TAF1 RFWD3 PRRC2C ATF1 DLX4 MARCKS UXS1 RNF17 WRNIP1 ADO ASAP1 MYOM3 CNNM3 C2CD4B RNF144B SGMS1 TRAPPC12 FUT3 PRG4 TNNI3 TCFL5 ZFP69B UBAP2L GALNT4 FOXH1 PDPK1 CSNK1G1 POU3F3 IHH MAGEH1 ZGPAT UPF3B DGKG THOC2 ABI3BP GIN1 KRT9 CHST13 PRSS36 STARD9 ZNF775 GABRB3 KLRG1 ARHGAP9 C4BPA POLE ERP27 SFTPC ANKRD11 ROBO4 TNFRSF1A SMIM3 SLC25A42 OCRL FHIP2A SYNGR4 CLHC1 ZNF507 ZBTB17 PRKCD SMC5 TUBGCP6 YLPM1 ZNF202 MN1 CXCR6 ADIRF RRP9 ZNF559 ECM1 GYS1 TONSL SMCHD1 ADRB3 TM9SF3 EVI2B ADAM2 S100A11 HAPLN1 CPB1 MAFF DPYD TLE2 TECTB PRDM7 WTIP CELA3B DAZAP1 EXOSC9 FAM222A GPX4 MND1 COL19A1 RFTN1 TDP2 GABRR2 SP100 WNK1 KAT2A QSER1 CXCR5 ZMYM1 MT1E PIKFYVE CSE1L CLEC3A SCAP AIMP1 TMEM160 CCL22 MYT1 SLC16A1 GNA13 HPS4 BRD3 H1-1 MVK SNCA GLIPR1 GH2 CYP26A1 TRAP1 SMPD3 TRMT1 MRM3 RPIA TP73 RUSF1 GAB4 SARM1 FA2H SLC9A2 CHRNB2 PTPA IL7R FKBP5 PSD2 CCDC14 ERBB2 CUL4B PRDM10 SERPINB5 LRRC8A SYNE4 CLCN1 SGK3 SNRPB CHST8 NUMA1 DNAJC2 SF3B5 R3HDM1 FIP1L1 ZFPM1 CLCC1 PRSS21 AASDHPPT MXD1 HADHA AAAS DEFB123 DDX19A CALHM1 WDCP BFAR PRPSAP2 ZNF704 DYNLT5 RARG YBX2 MARCKSL1 DCTN4 OTUD6B THAP1 TMEM64 FGG SVBP COL11A2 MUC3B GEMIN7 TCF4 STX8 CFP NUF2 GDF2 PDIA2 GFER PPP4R3B EPG5 CLTB KIF1A COPG2 SUPT5H CAVIN1 ZFP1 PHETA1 IRF2BP1 GPX8 TPSG1 CEP76 TASOR2 TRPC6 ABHD13 CRIP2 PXDN TNFSF11 ZNF45 ATP6V0D1 SLC34A1 LSMEM2 PNLDC1 CYP2B6 RBM12B CFAP46 NPC2 PRLR AEN ZNF142 RPLP0 SYMPK ZNF445 CRYBB3 TPPP GJA3 MICU1 WNT3 P2RX6 FUT1 UBQLN1 GPR135 FMR1 ITGA4 LHX3 MYOG YIPF6 RBBP6 IRGC MEF2B GLTP EPHA2 NGDN SIM2 UACA LIMS1 TMCO1 PATZ1 STON1 RBM8A CALCRL PLA2G2E TCEAL4 OR52N5 NAA35 TSPYL4 ARF3 GLI1 EDA GJA10 VAX2 HSPB3 NUMB STAU2 MED9 CSTF1 PTPN18 PRDM11 SIL1 ACTR1B AKAP11 C2orf69 GIP PIK3R2 ACTL10 FGFR4 GPR161 LIN7B OTUB1 HIC2 SLC25A39 TTLL5 TMEM192 SIGLEC9 SPATA31G1 DDX52 LTBP3 LMF2 ZSCAN5A GH1 EHD2 SULT2A1 RAD54B SNAPC4 PRX PSMC6 CASZ1 PNLIPRP2 TFR2 RANBP3 DDX20 PRKAG1 APOBEC3C SOX6 TRAK2 PFKL SPTAN1 ZNF180 ARID1A GAS7 FOXB1 LRRN1 FOLR3 GATA2 ZNF446 NARF CPA3 MAZ SFI1 SALL1 ISOC2 TESK2 ZNF253 KLF14 BCDIN3D LEF1 KLHDC1 CATSPER2 PLK1 IL22RA1 NFYB VGLL1 AMELX NKRF CD163 CELSR2 NTN3 NOL4 DET1 UBASH3A TXNRD2 ZNF133 CDHR1 DBF4 VPS37C MLN PCDHA10 TMEM248 CACYBP SLC52A3 BIRC3 BAZ2A NKX2-5 DCUN1D4 ZNF709 GXYLT2 DDN MAP4K2 ODF1 GJA1 CDKN2C GBE1 TRAPPC8 EXOG CHST12 ZNF3 DNAAF1 NSUN7 LBR HPN POLRMT ZNF551 H2AX ZNF44 WASF1 GART CLDN3 RFXAP TRIM38 SFPQ ZNF430 MTF2 APC SLC22A14 ACTR3 KIF21A SLC5A5 DRD5 ZNF26 CEACAM7 SLC35E1 RAB12 CTCF CTDSPL PKMYT1 TRIM45 ATP2A3 AADAC CTSE SPMIP8 INTS11 IL1RAPL1 CDKN2AIP PYGL TRIM73 ALDH3B2 LRCH2 WDR6 RAB31 NXPH4 ZFP90 TM6SF2 KMT2A AKT2 DPEP3 APRT RFPL2 P3H1 SERPINB4 CEMP1 PLEKHM2 JOSD1 ZFY NRAP PDGFA SELENOW KANSL1 CNOT2 SNX5 KISS1R MAMLD1 VASH2 MMP26 MED26 FAM163A CYP2E1 HDAC7 SMARCAD1 MECOM HERC4 CDT1 NSMAF PTPN21 FAAH SELENOH FBXO10 SERPINA9 NINJ2 PARP10 ARSF COX7A1 GNB1L ZNF205 CD200R1 TMPRSS4 UTS2R ZNF502 AURKB HEY1 EIF2B1 CARMIL2 SRSF3 RAP2A HSF2 TMTC3 OTP ADAMTS3 MFGE8 TMPRSS6 SNAPC3 LCMT2 TRUB1 ZNF197 CFAP61 TNFRSF8 TRIOBP C4BPB AP3M2 PKHD1 PAF1 CA1 PBX1 GARIN4 CHRNA2 RASGEF1B PLCL1 ZNF574 MISP CLCA1 PTGR2 FOXI1 CLEC4E MS4A12 KIAA0513 KRT34 OVOL1 NCOA5 HNRNPR UBALD1 ZFP14 CENPL SGIP1 CCL21 CILK1 PIGQ ZNF124 ZNF471 KRT36 NSL1 RAG2 SERPINA3 EFS S1PR1 YJU2B SPMAP2 ZNF300 MKRN1 NGB TEX11 DROSHA RASEF MYORG YRDC DCLK1 RNF182 COQ2 BSND HLA-DMA WNT6 ZNF680 H6PD IGSF6 SNX8 OGFR PRSS8 ZNF195 IKBKB SPARCL1 SOX21 CENPE DCAF4 HYCC2 SARDH CCL17 OTOP2 MRPS27 DOK2 WDR24 TM4SF20 POLR2D VBP1 HNRNPH2 ZNF512 IGFALS CUL7 ZNF766 TPP1 KRABD2 AIG1 DOP1A PRKDC SETBP1 RBM14 UNC93A HTR1B DHPS NME6 CLCN5 ERAL1 TMEM86A PYGM ZFAND4 AZI2 SIX2 GUCA2A INSL4 ZKSCAN3 CIDEC ZNF587 ATRX ZMPSTE24 BRME1 MRPS31 TREX2 MAP3K13 SORBS3 KAT8 DNASE2B COX6B2 STK3 UPK1B TSSK6 HSD17B3 HDHD5 MT1M KRTAP8-1 BRPF1 PTCH2 MCL1 FAM50A ZNF117 NPFFR1 POU6F1 CACNG5 KIDINS220 CEP192 DHX9 PDE11A TIMM21 CCS MAP1S LRP1 KLK13 DMGDH KTN1 DARS2 SPIN4 UBA3 TP53RK NOVA2 DUSP19 CASP4 LEO1 ZNF136 TMEM35A CHAT PCMTD2 PM20D2 PSME4 ATF3 NAE1 GPR31 ZDHHC22 MDFIC RNF144A CD5 TTLL11 TRPV4 HGF ZNF581 CDHR5 GAST MDM4 PRP4K TYSND1 MRPL15 F10 FABP6 CDK5R1 FLOT1 NTN5 NCR2 MTURN ELOVL4 USP49 HSPA13 TSSK2 XPO7 CDH7 HNRNPC NUP133 EBNA1BP2 FBP1 ACSL5 FLOT2 MNT H4C7 EIF3L SLC6A5 LY9 IVD R3HCC1 ZNF155 CCNA1 UHMK1 HMBOX1 SERPINA10 GABRA5 SUN1 ZNF649 ZNF91 LRAT ZBTB44 WIPI1 RDH13 FGFR3 PLEK2 FAM117B ODAD4 PAMR1 ADGRF1 ATXN7L1 RXRG REN TMEM119 MAT1A PCGF2 CREBZF CALHM2 ART4 GCM1 MTR TBP ZNF439 XAB2 HARS1 FAM110B CSF1R ASNSD1 TEKT5 FAM76B SAFB FLNC RCN1 ELMOD2 SPMIP5 SHANK2 UPRT CAB39L FZD3 HOXC8 ZBTB33 CTHRC1 RBMXL2 MCM8 BOLA3 ENTPD1 HARS2 CHERP TBCD MEF2C ABCA4 ATP10B FAM171A2 PYY SBNO1 PKN2 SUPT6H LOC730098 P4HTM TMEM255A RBCK1 GPR157 FBXO27 ENTPD7 S100A10 RNPS1 KRT2 SPAG4 TMEM51 HOXA4 MBD6 SUCO EMX1 GDPD3 SLC1A1 SNRNP70 ZNF385A FKBP1A CC2D1B KCNG3 VIPR2 AFF2 CCT7 IFT22 MPO WRAP53 NVL TBCE GJD3 ZNF43 PI4K2A NFIC DISC1 PNMA8A PNPLA3 GALR3 ZNF516 LDHD CHRNA4 SGTB DYRK1A CAMK2B TRPM1 SELP

Column: 41419_2023_5788_MOESM3_ESM.txt--Unnamed_140
Caption: on five independent GBM expression datasets for all the human TFs [33] (Supplementary Table **S2**)  Supplementary Table S2
Genes (807): PTCD3 PLA2G3 CNTN4 EHD2 COX6B2 PTPN7 TIAL1 ARHGAP30 RER1 JPH2 CKAP4 SPINK1 IGFALS MDC1 POLR2I OSBPL3 MTPAP ZNF681 NCR2 HMGCS1 CCDC18 CPAP TP73 ZNF221 LEPROT LIMK1 PPP5C AKAP5 ALCAM ALDH1L1 ZHX3 LHFPL3 SLC26A1 MAZ RIMS1 IL15 OSGEPL1 NAA16 CDK5R1 PRODH2 ABLIM2 SNX8 KLHL20 CNPY4 RBM14 ZNF8 SOX4 SPTBN4 TBC1D15 SP1 FABP1 HOXA11 P2RY2 PPP4R3B EFS MLH3 GGN C1orf162 RAD51D TMEM207 CHRM2 CTNNBL1 PTBP2 LRIG1 CCR1 ZNF540 KRT14 MILR1 PLS3 AMBRA1 KIF20A COL4A2 BLZF1 AKR1B10 NPPA ROBO1 GPR87 RXRG YTHDF3 AJAP1 EHD4 RAB6A GDF2 TEF MYOM3 AMIGO2 DEFA5 MB ATM ATP5MC2 CSTF2 BTNL2 ANXA3 UQCC6 TBX15 SLC17A2 PDLIM4 AVL9 IL36R CCT8L2 CREB3L2 BACH2 HSPA13 ERP44 CELF5 GLRX2 LUC7L3 SCML1 CUEDC1 B3GNT6 SPTBN2 EAF2 HBZ RPL41 MED17 RHOC CACNG6 PNKP ZCCHC2 LCN15 GFI1 SNX20 ZNF670 ZNF17 CLDN18 AKIRIN2 TMEM123 EPRS1 L2HGDH IL17RE CNNM3 B3GAT1 SDR16C5 BCDIN3D MAP1LC3B COPZ1 ZNF573 SQOR GARIN4 SIGLEC12 ZNF875 TNFAIP8 ZNF671 GHITM FAM13C CDC14B ASB13 RPAP3 ATXN2L F7 GHRHR SELP HMGCS2 PM20D2 RBPJL HTR1B GRIK5 CLEC4D MB21D2 SOX10 CD19 NSD2 CFHR2 OGFR OTOP3 ZNF431 MEF2D SMCO4 ETNK1 AIRIM MGAT1 LY86 NUTM1 HLTF CDC20B CILP PCOLCE PSG11 ZNF507 BRD2 CCL20 VARS1 WSB2 KSR1 UBE2H DNAAF6 SYCP2 TSPY1 PRKAR2A SACK1F APCDD1 PTGDR2 SMPDL3A TRPM5 CCNO SLC27A5 AACS ITPRIP CEP72 PGBD1 MACIR L1CAM ZNF99 ZNF398 IFT122 CFAP20 MED28 DROSHA C19orf53 PRDX6 SYK FGFBP1 TRIM35 OPRPN ZNF747 JRK ASAP2 BLOC1S1 RCE1 VAV3 GTF2F1 ZNF146 PYGL EPB41L3 ANO10 MRM3 CCL21 SUPT6H ZNF843 FAM76B NCOR2 ZNF184 CHMP1A AP2M1 GBF1 NCAM1 SLITRK6 TRIM28 DPYSL5 CRHR1 CEP164 IBSP CCDC125 SOX15 VAMP3 SORCS3 MUC2 FAM3A IVD ZNF365 EPHB4 CCDC43 TTC31 POMC LDB3 MAFB RNF149 CYP2C9 FERMT1 PSG1 HNRNPF ZNF660 CFAP68 NUDT10 PTK2B ALS2CL CENPF ZFYVE16 ZMYND11 SENP7 NHSL1 TMEM143 CCR4 ZNF786 ADRM1 ZBTB7A CENPT TRIM32 RFC1 DUSP21 SOCS1 SNX4 NUBPL SIMC1 CNOT3 LMNTD2 FGF8 SMAD4 DAND5 GPBP1L1 S100A11 AFF2 DEFA4 MED13L ZNF25 TBC1D2 ZNF311 GSTA1 KIF3A MPPED1 MLXIPL CFAP410 CHIT1 NUP54 MICAL1 MYO1E EML5 JUND GGNBP2 AAK1 PNISR SLC27A2 TYMS WDR59 WDR6 DDX19A ATP13A4 GDF15 ABCD4 ARID5A TBL1XR1 COL6A3 RUFY3 EFCAB7 PRPF40A SENP3 XK KTI12 TCEAL4 POGZ PPP1R12C GALM CEP55 GJA5 ADSS1 ACTR6 ZNF207 PVR ZFP91 CNN1 PRIM2 ZNF574 GPT SLC5A5 KLHL25 LETMD1 SERAC1 CYP1A1 SPSB3 COL4A3 GEMIN4 CSNK1G1 PKD1 KXD1 TMEM86A SAG PAFAH1B1 PIAS4 ZNF202 EIF6 CENPP FYB1 RIMS3 GTSF1L ZNF154 IGSF21 SETD5 DTX3 GDAP1L1 ZSCAN2 SLC2A3 PCDHA10 FJX1 THOC6 HAVCR2 AUTS2 KCNH3 ETV4 SSMEM1 MTF2 DXO DCAF8 B4GALNT4 SLC22A14 TEX13B ASCL1 ELK3 KIF5B NXT1 TRPM1 GDF11 IL11 SRCAP ASCL3 FUT3 RHAG ANAPC4 ZNF821 GRIP1 DBF4B HTR4 GAST MAP1LC3C TSSC4 CBARP INTS6L RNFT2 SLC12A3 SZRD1 EMILIN2 ZNF532 ADAMTS15 COL7A1 CAPRIN1 RPP40 SEC31B ZNF41 DCTN4 ZNF442 EIF2AK1 SEMA7A ITK SERPINA4 SOX5 PDLIM3 EPB41L4A SART1 RAB9A CHGB PPP1R16A NAT8 SNAPC1 ATP6V1E2 TXLNA FAM53B SUPV3L1 ATP4A PPP4R3A TTI1 DDX6 MKNK1 TMPRSS6 NMUR1 KCNJ5 ZNF175 CRAMP1 PUM2 ADGRG3 CRYGA MSRB2 C1R CELF3 SLCO2A1 SLC12A1 ZNF485 CNTN3 TNFSF8 DENND2A CHMP2A ZFAND3 SH3BP5 LMNB2 CDO1 SETD6 LRRC14 STT3A IL36A MACF1 LRP3 FOXG1 ZNF205 HMHB1 SIK2 ANO1 METRNL RERE DHX36 NKX2-8 SMCHD1 FRMPD1 PGBD4 HOXD12 SPX TBX1 CDKN1C PALM CABP2 PIGL FOXC2 GOLGB1 TMED5 NPHP1 PCDHGC5 PUM1 GNE COA4 CTSE IPO9 TTF2 C21orf58 ANXA9 KCNK15 POLH ID2 RMND5A DRD5 ZNF804B XPO7 PFN1 CLEC3A TIMM17B COA5 H4C13 KRTAP13-1 MAP7D1 UBXN4 PAIP2 SRGAP2C BRCC3 PPP2R5D TIGD3 CCKAR SLFN12 ARMC3 PLXNA3 SULF1 KIF12 RNF167 GIPR ZNF608 ZNF700 RPP14 EXOSC2 HBM FUBP3 PLD2 MPZ CYP4F22 CTCF FOLR3 ANXA11 ALOX15 CRY1 AVPR1A KDM5B STARD6 PROX1 ARID4A LGI2 GUSB ALOX15B INO80D YWHAQ PFKL DMTF1 WNT9A PAF1 FKBP8 OVOL1 TSPAN7 PRSS21 PBRM1 ATP1B1 ETNK2 CHRNG GDF10 SLC6A5 BAG4 OR3A2 QTRT2 ZNF572 SLC30A9 ZNF354A PCBD2 PAX4 SUV39H1 POU3F2 PAX3 ZNF136 CCL1 LTBP3 DTYMK GP2 FOXN3 CAMSAP2 ATP12A ZNF624 FLT3 DEK CACNG2 COPS5 DNAL1 ZFP82 VWA3A HSPA6 GIMAP5 KYNU NRAP KATNA1 HCN3 PPP2R5A PTTG1 METTL8 MT1F NYX ZNF506 SYCP1 TAF8 XPNPEP3 ANKHD1 CHAMP1 KLRF1 DAB2 GTF2H4 TMEM219 ZNF260 FBXW2 SMC3 SMAD5 PCDH1 PABIR3 TEX10 PRMT3 RFTN2 PRDM13 DAPK3 FSCN2 HOXD3 TCEAL2 BRD1 CNKSR1 FMOD ODAD3 KPNA5 NFIL3 BKGD SPMAP2 SERPINA2 AGA TUBA4A CLASP2 DBI STIM2 TNK2 TRO GRK4 GALC CCDC197 SLC35F5 IFNW1 CPZ LTBP4 GPR85 TONSL CALCA CD6 LMO1 SLC44A4 IQSEC2 PEA15 ZBTB32 UBXN8 TES ZNF566 FAM131A ETHE1 CFD KDM5C KLK4 UBR3 FBXO42 MEX3C YPEL1 ZNF785 ZNF264 ZSCAN26 ZNF823 IFITM1 EIF4A2 ZER1 MAGEB1 CHML ARF5 GRIA3 PRSS33 LRATD2 TSC1 USP48 MBTD1 SNX17 SLC7A4 MYO9B CNOT9 ISL1 TLX1 TMEM131 ZSCAN18 ANKRD10 AGPAT5 LEMD2 ASH1L SCAF11 CFL2 SATB1 IMPACT HCN4 ADAD1 NPBWR1 LSM6 PCDHA5 USP21 MICU1 OPRM1 TNFRSF13B SPRYD7 CHRNA4 ZNF84 UHMK1 STUB1 CYP2A7 RAB30 ZSCAN9 MINAR1 ANKRD9 IKBKB GPRIN1 HSPA14 RALYL ZFP36L1 ZNF664 P4HB PGLYRP4 DLGAP4 SPRR4 TNFAIP2 SLC11A1 SLC1A3 PSD3 C1orf116 PARD3 NOP14 CD79A ZBTB17 RNF19A ANGPT1 PSMD3 NOC2L PIK3R5 SCN8A FER P2RY1 SLC28A2 ABCA4 ANXA2 CCDC50 MAP2K5 THAP10 SLC18A3 TMED10 CPSF6 RBM15 SLC35A3 TBC1D10B HSD17B1 CEP112 USP46 SRM CYP27C1 PRSS55 ZKSCAN7 CORO2B NMRK2 GFRA2 TRAM1 LFNG DRP2 FOXA2 OMD TMEM79 FAH TTC39A ZNF337 NEUROD4 SRF PECAM1 BRD7 PLXNB3 PRSS8 ZCCHC18 OXCT1 ULK3 DEDD CREB5 OR5F1 MRPS10 MTMR3 FGF18 OMP HCFC1 SEMA4B PDE3B RNF138 PWWP2B NFYB C14orf180 RRN3 ZSCAN4
